Source: Rummagene, which extracts columns of genes from supplementary tables. Genes are given as human symbols even where the study used another organism, and not in the table's order.

Genes (8): ACSL1, ACSL3, ACSL4, ACSL5, ACSL6, ACSS1, ACSS2, ACSS3
Column: ijms-24-14857.nxml--Name_Abbreviation
Caption: of FAO enzymes has been reported in many malignancies [282,283,284,285,286,287,288]. The data presented in **Table 4**  Changes in FAO enzymes and fatty acid-binding protein gene expression in various cancers. ACAD9—acyl-CoA dehydrogenase DH-9, ACSL4—long-chain acyl CoA synthetase 4, AR—androgen receptor, CPT—carnitine palmitoyl transferase, ECH—enoyl-CoA-hydratase, EHHADH—enoyl-CoA hydratase and 3-hydroxyacyl CoA dehydrogenase, ESR—estrogen receptor, FABP—fatty acid-binding protein, HADH—3-hydroxyacyl-CoA dehydrogenase, HADHA—hydroxyacyl-CoA dehydrogenase/3-ketoacyl-CoA thiolase/enoyl-CoA hydratase (trifunctional protein), alpha subunit, LCAD—long-chain acyl-CoA dehydrogenase, SCAD—short-chain acyl-CoA dehydrogenaseACAD9ACSL1UpregulatedACSL3Protein levelACSL4mRNA levelmRNA and protein levelsACSL5ACSL6CPT1ACPT1BCPT1CCPT2ECH1EHHADHFABP3FABP4FABP5HADHHADHALCADMCADSCAD

Genes (18): ACAD9, ACADS, ACSL1, ACSL3, ACSL4, ACSL5, ACSL6, CPT1A, CPT1B, CPT1C, CPT2, ECH1, EHHADH, FABP3, FABP4, FABP5, HADH, HADHA
Column: ijms-24-14857.nxml--Gene_Enzyme

Paper: PMC10573383
